Source: Rummagene, which extracts columns of genes from supplementary tables. Genes are given as human symbols even where the study used another organism, and not in the table's order.

Genes (5): ATP1B1, CEBPB, FKBP11, IFI30, VMP1
Column: fonc-13-1067987.nxml--Gene
Caption: 4D . The names and the coefficients of the prognostic genes were listed in **Table 1**  Genes used for model building and their CoefficientsIFI30CEBPBVMP1ATP1B1FKBP11

Paper: PMC10073649
